Paper: PMC5412174
Gene lists read by software from the paper's tables and supplementary files (Rummagene). Names were converted to human gene symbols, whatever the organism studied; row order is not kept.

Column: ECAM2017-3903898.nxml--Gene
Caption: for 40 cycles and Ct values were obtained. Sequences of primers are listed in **Table 1**  Nucleotide sequences of primers used in real-time PCRERKReverseJNKRhoAROCK1ROCK2MLCGAPDH
Genes (5): GAPDH, MAPK8, MLC1, ROCK1, ROCK2
